Paper: PMC12775192
Gene lists read by software from the paper's tables and supplementary files (Rummagene). Names were converted to human gene symbols, whatever the organism studied; row order is not kept.

Column: 12672_2025_Article_4191.nxml-Table_1-Gene_symbol
Genes (5): MMP9, BCL2, GAPDH, TP53, MMP2
